Paper: PMC10682082
Source: Rummagene, which extracts columns of genes from supplementary tables. Genes are given as human symbols even where the study used another organism, and not in the table's order.

Column: Table_4.xlsx-Table_S4-Table_S4_Differentially_expressed_genes_of_B_cell_clusters_TOP_50
Caption: Click here for additional data file
Genes (44): SMC4 CENPF IGLL1 HSP90AA1 ACTB TUBB HNRNPA1 CCND3 HMGB2 RAN CD24 H1-3 MACROH2A1 CMTM8 FABP5 TCL1A PCLAF H2AZ1 TYMS HMGN2 HMGB1 PFN1 DEK VPREB1 TOP2A TMPO ACTG1 STMN1 DUT PPIA H2AZ2 TFDP2 UBE2C NUSAP1 MKI67 PCNA NUCKS1 GAPDH EIF4A3 PTMA TUBA1B PTTG1 SOX4 H4C3

Column: Table_4.xlsx-Table_S4-Unnamed_1
Caption: Click here for additional data file
Genes (43): ETS1 CCL5 HLA-DPB1 RALGPS2 PLAC8 HLA-DRB5 HLA-DMA TMSB10 SELL PTPRC HLA-DQA1 HES1 CD37 FCMR HLA-DQB1 CD69 WDFY4 CD74 CD79A TAGLN2 CXCR4 CD82 HVCN1 LTB TCL1A SH3BGRL3 FOXP1 SWAP70 HLA-DRA LIMD2 BANK1 NFKBIA HLA-DPA1 MS4A1 CD79B HLA-DRB1 BIRC3 HLA-DQA2 RIPOR2 TMSB4X CD52 HLA-DMB BTG1

Column: Table_4.xlsx-Table_S4-Unnamed_2
Caption: Click here for additional data file
Genes (43): CCND1 FNDC3A CADPS2 TSC22D3 SYNGR1 RGCC RGS1 MAN1A1 DEFA4 DUSP5 ANKRD28 MARCKS SVIP NPR2 GSTP1 TMEM176B FBXW7 BHLHE41 B2M SELENOK CYBA FCRL5 ALOX5AP SYCP3 FRZB SEL1L3 SRPRA NPC2 LPAR6 LMO4 IFI6 KLF2 SEC62 PDE4B SSPN DEFA3 RGS13 COMMD3 SELENOM CCL3 BTBD3 SSR4 ITM2B

Column: Table_4.xlsx-Table_S4-Unnamed_3
Caption: Click here for additional data file
Genes (47): RPN2 TIMP1 VIM ATOX1 NEB XAGE3 DERL3 SDC1 ATF5 QPCT MINDY3 PIM2 LMAN2 TTN XBP1 UCHL1 HSP90B1 SEC11C ANKRD30A ATF3 ATRAID ELL2 TMED9 CCR10 P4HB PXDN IL32 CD3G MDM2 HBA2 RRBP1 PDIA6 MYDGF TXNDC11 PAGE1 CD3E SDF2L1 DNAAF1 ENAM HBA1 AGR2 CCND2 JCHAIN BSG ITM2A HSPA5 ITM2C

Column: Table_4.xlsx-Table_S4-Unnamed_4
Caption: Click here for additional data file
Genes (44): ERLEC1 CD63 NES TNFRSF17 MIA3 HGF CCND1 S100A9 SQSTM1 CTHRC1 S100A11 MZB1 RRBP1 JCHAIN DKK1 SEC11C LYZ CCL3 ENAM LTF LAMP5 LCN2 MRPL55 RETN MYBPC2 MGST3 S100A4 TIMP1 PGLYRP1 COX20 S100A6 NUCB2 CST3 FCRL2 FTL MT-ATP6 CAMP EDNRB GPRC5D MNDA S100A12 DNAJC1 SLAMF7 S100A8

Column: Table_4.xlsx-Table_S4-Unnamed_5
Caption: Click here for additional data file
Genes (43): MT-CO1 SPN PHIP HCST ERC1 TIMM8B MT-CO3 WARS1 TNFRSF13B KDELR2 PLAAT4 SAMD9L JCHAIN APOBEC3G CLEC2B ANKRD36 ISG20 CD99 ITGB1 TAPBP LSP1 TRAF3IP3 S100A4 NCOA3 RNF213 SUB1 MTDH PPIB ARL4C ANKRD12 S100A6 ANXA2 TCF4 CCDC32 MT-ATP6 S100A10 ELL2 ENAM TMSB10 RIPOR2 SMCHD1 AHNAK PSME2

Column: Table_4.xlsx-Table_S4-Unnamed_6
Caption: Click here for additional data file
Genes (37): ISG20 LGALS3 HCST FKBP11 MFF TMT1A MZB1 DHX9 CD38 SAT1 ARL4C S100A6 SNRNP27 ZBP1 TYROBP HBM ANKRD12 XBP1 SPAG7 CCL5 DENND5B TNFRSF13B WIPI1 CA1 CAV1 ITM2C GNAI2 LARP1B ELL2 BOD1L1 AHSP CDC42SE2 GOLGA4 SLC38A5 GMFG LYZ SNRPD3

Column: Table_6.xlsx-Table_S6-Table_S6_Intersection_of_differentially_expressed_genes_of_CD8_Teff_in_relapsed_and_non-relapsed_patients
Caption: Click here for additional data file
Genes (7): TSC22D3 SLC25A37 TMSB4X B2M ALAS2 GLRX5 IL32

Column: Table_6.xlsx-Table_S6-Unnamed_1
Caption: Click here for additional data file
Genes (102): ACBD5 IER2 RBM3 KLF2 SLC25A6 GPX4 RGCC PRTN3 ZC3H7A OPTN SMAD7 PIK3R1 CIB1 JUN KMT2C DHX36 KRAS CD8A TXNIP FUS ARL4C NUCKS1 CD8B TRA2B TOMM20 BTG2 MACF1 NR3C1 RHOH FCER1G SLA SF3B1 C16orf54 TOMM7 YTHDC1 PATL2 EML4 S100A11 TAOK1 CWF19L2 UBXN1 HLA-E TUBA4A VCAN CD96 GBP5 RPS3A RPL41 EIF3A SRSF2 H3-3A RAD21 AMD1 NFE2L2 ATP8B2 ELANE RAP2B SYNRG GCA ATP5F1D DDX24 FNBP4 DNAJB1 RSF1 SUN2 RPL23A HLA-DQB1 TUBB ADGRG1 C12orf57 BDP1 PDE4B YPEL5 AZU1 GZMM ARID5B RBMX S100P RAB14 NR4A2 RBM25 CHMP1B PDIA6 RGS1 BHLHE40 SERPINA1 CTSS RPS18 IRF1 IFITM3 LRRFIP1 TMEM160 FCRL6 SMG1 AIF1 THUMPD1 RORA MRFAP1 RNF168 LY6E PNRC1 GSPT1

Column: Table_6.xlsx-Table_S6-Unnamed_2
Caption: Click here for additional data file
Genes (38): RPL37 RPLP1 S100A10 RPL30 GZMH CST3 SAMSN1 RPS15 MT-ATP8 RPL8 RPL13A RPS28 NDUFB2 COX7C STXBP2 GNLY C5AR1 HLA-DPB1 FCGR3B RPL18A SAT1 RPS11 CXCL8 PPIA HLA-DRB1 PADI4 UQCRQ GZMB RPS14 LGALS1 BASP1 RPL37A RPL34 G0S2 RPS21 RPL35A ZFP36 RPL13

Column: Table_6.xlsx-Table_S6-Unnamed_3
Caption: Click here for additional data file
Genes (31): HNRNPAB ANKRD12 TPT1 RPL10 CCND2 CALM2 MT-ND2 NUCB2 HSP90AA1 FTH1 ALOX5AP STMN1 BTG1 RPS29 SH3BGRL3 LTB CTSW GZMK MT-CYB RPS4Y1 CCAR1 LCN2 MT-ND1 CDK6 H2AZ1 PTMS RTN3 SUB1 MT-CO1 MT-ND3 TNRC6B

Column: Table_6.xlsx-Table_S6-Unnamed_4
Caption: Click here for additional data file
Genes (5): TNFAIP3 JUNB CXCR4 LYZ IFITM1

Column: Table_6.xlsx-Table_S6-Unnamed_7
Caption: Click here for additional data file
Genes (21): CSF3R BRI3 HLA-DRA RPS16 MNDA CD177 HLA-B PSMA7 FOS SELL FPR1 RPL28 RPL23 NAMPT MT-ND4 MMP9 RPL35 CD74 CEBPD CDKN1B BCL2A1

Column: Table_6.xlsx-Table_S6-Unnamed_8
Caption: Click here for additional data file
Genes (19): CA1 HBM MT-CO2 BLVRB PRDX2 AHSP PTMA HBD CCL4 MT-ATP6 DEFA3 RBM8A MPO FTL EEF1A1 ACTB TUBA1B LTF CAMP

Column: Table_6.xlsx-Table_S6-Unnamed_9
Caption: Click here for additional data file
Genes (8): HCST RPLP2 RPS12 RPL27A RPL38 RPS15A RPS27A HLA-C

Column: Table_5.xlsx-A_DEGs_at_0m-Table_S5_Differentially_expressed_genes_of_CD8_Teff_between_relapsed_and_non-relapsed_patients
Caption: Click here for additional data file
Genes (22): TMSB4X SLC25A37 IFITM2 ZFP36L2 MT-CO3 S100A12 TSC22D3 TNFAIP3 GLRX5 HBB IFITM1 JUNB ALAS2 S100A8 S100A9 IL32 HBA1 B2M HBA2 CXCR4 LYZ CD52

Column: Table_5.xlsx-B_DEGs_at_3m-Table_S5_Differentially_expressed_genes_of_CD8_Teff_between_relapsed_and_non-relapsed_patients
Caption: Click here for additional data file
Genes (158): S100A8 RPS3A RPL23A EEF1A1 AZU1 CDKN1B ARID5B SRSF2 FOS RPS16 CD74 LY6E FTL JUN PRTN3 HBA1 FCER1G CCL5 ACTB RBM3 SELL RGS1 CSF3R GSPT1 KLF2 THUMPD1 CCL4 S100A12 AMD1 AHSP CHMP1B IRF1 C16orf54 SERPINA1 RBM25 GPX4 RORA CA1 DHX36 HBD RHOH ADGRG1 S100A11 NR3C1 HLA-B IFITM3 BHLHE40 BLVRB TUBB FUS FCRL6 TOMM7 H3-3A FNBP4 TNFAIP3 MT-CO2 PATL2 DEFA3 TAOK1 CXCR4 HLA-DRA ELANE CTSS TUBA1B CD96 CAMP GCA RPS18 ZC3H7A TXNIP C12orf57 SMAD7 RPL23 GBP5 BDP1 LRRFIP1 PRDX2 VCAN CEBPD MT-ND4 TRA2B MRFAP1 PTMA OPTN KRAS S100P ATP8B2 RAD21 KMT2C PSMA7 SLC25A6 UBXN1 RSF1 HBA2 MNDA PNRC1 GZMM IFITM1 YPEL5 SUN2 EIF3A BRI3 NR4A2 CD8A ACBD5 CD8B HLA-A BTG2 ARL4C CIB1 PDIA6 EML4 TMEM160 TOMM20 NKG7 TUBA4A HBB SLA NAMPT YTHDC1 MMP9 ZFP36L2 CWF19L2 RAB14 JUNB RPL35 LYZ SMG1 FPR1 ATP5F1D HLA-E MT-ATP6 MPO IER2 RBM8A RGCC HBM PIK3R1 SF3B1 PDE4B SYNRG S100A9 MACF1 RNF168 IFITM2 NFE2L2 RAP2B RPL28 LTF DDX24 HLA-DQB1 NUCKS1 AIF1 DNAJB1 CD177 BCL2A1 RBMX RPL41

Column: Table_5.xlsx-C_DEGs_at_6m-Table_S5_Differentially_expressed_genes_of_CD8_Teff_between_relapsed_and_non-relapsed_patients
Caption: Click here for additional data file
Genes (76): CD74 HLA-C C5AR1 RPL23 RPL8 BRI3 RPL30 RPS21 NAMPT RPS15A ZFP36 HLA-DRB1 S100A10 S100A9 NKG7 HLA-DRA SAMSN1 NDUFB2 RPL37A RPL35A IFITM2 FPR1 ZFP36L2 HCST RPL27A RPLP2 RPS11 MT-ATP8 PADI4 S100A8 RPS27A FCGR3B COX7C BASP1 CD177 MMP9 HLA-DPB1 CD52 PSMA7 BCL2A1 S100A12 UQCRQ SAT1 LGALS1 RPL37 RPL13 RPS14 CXCL8 FOS STXBP2 MNDA SELL CEBPD CCL5 RPL13A GZMH PPIA GNLY RPL28 HLA-A RPS15 RPS16 RPL18A G0S2 GZMB RPL35 RPL34 HLA-B RPS12 RPL38 RPLP1 CDKN1B CSF3R RPS28 MT-ND4 CST3

Column: Table_5.xlsx-D_DEGs_at_9m-Table_S5_Differentially_expressed_genes_of_CD8_Teff_between_relapsed_and_non-relapsed_patients
Caption: Click here for additional data file
Genes (68): SH3BGRL3 CA1 ANKRD12 ACTB MT-ND1 HNRNPAB SUB1 MT-CO3 DEFA3 ALOX5AP BLVRB RPS29 MT-ND3 RPLP2 S100A12 HBB RPL38 CDK6 HLA-A CD52 LTB TUBA1B AHSP TPT1 CCAR1 MT-ND2 MT-CYB CCND2 NUCB2 PTMA CCL4 RPS15A LTF CAMP HBA2 FTL CTSW RTN3 NKG7 RPL27A HCST GZMK HLA-C BTG1 CALM2 RPS27A HBD MPO RPS4Y1 FTH1 PRDX2 MT-ATP6 H2AZ1 S100A8 HBA1 RBM8A PTMS EEF1A1 RPS12 RPL10 CCL5 STMN1 HBM HSP90AA1 MT-CO1 LCN2 MT-CO2 TNRC6B
